Paper: PMC11918739
Source: Rummagene, which extracts columns of genes from supplementary tables. Genes are given as human symbols even where the study used another organism, and not in the table's order.

Column: ms9-87-0696.nxml-Table_1-Gene
Genes (8): CCL21 CCR6 CD40 HLA-DRB1 IRF5 PADI4 PTPN22 STAT4
